Paper: PMC4710658 (part 4 of 7)
Source: Rummagene, which extracts columns of genes from supplementary tables. Genes are given as human symbols even where the study used another organism, and not in the table's order.

Column: 204_2015_1658_MOESM2_ESM.xlsx-Suppl_Table_2_-_Sheet_4-Unnamed_26
Caption: Supplementary material 2 (XLSX 6239 kb)
Genes (65): F13A1, CBS, SLC16A3, CHI3L1, IL20RB, TGFBR3, IFIT3, CRHBP, PTHLH, SQSTM1, SLC37A1, TPD52, GAL, CXCL2, TAC1, CADM1, CD44, S100P, SNTB1, CYTL1, ANGPTL4, ACP3, BNIP3, CXCL6, SCG5, MT1X, WFDC1, CXCL8, STC2, RPS6KA2, SLC1A5, AQP3, ADRB2, LMO2, RRAGD, CEBPG, BDKRB2, SLC6A15, TFAP2C, KLF4, ICAM1, DCLK1, HMGA1, HTR2B, CSTA, DDIT3, VDR, SSH1, DDIT4, SLC1A4, CEACAM1, RCAN2, GREM1, PSAT1, SLC7A11, COL15A1, IRAK2, VEGFA, VEGFC, EREG, CYP1B1, IL11, CD24, CDH13, TNFSF15

Column: 204_2015_1658_MOESM2_ESM.xlsx-Suppl_Table_2_-_Sheet_4-Unnamed_27
Caption: Supplementary material 2 (XLSX 6239 kb)
Genes (59): CLIC5, AGT, GPT2, PECAM1, VDR, IRAK2, PSAT1, COL15A1, VEGFC, ABCG1, ANPEP, ICAM1, HTATIP2, VLDLR, CADM1, CXCL8, TNFSF15, INHBE, MT2A, SLC17A5, FOSL1, AQP3, SLC1A4, RPS6KA2, GRIA1, CD55, KLF4, DCLK1, IFITM1, TPD52, LY96, STC2, TAP2, ASNS, CRHBP, GAP43, CEBPG, HMGA1, CEACAM1, MMP1, DDIT4, GREM1, SCG5, BDKRB2, ANGPTL4, CD24, F13A1, VEGFA, SECTM1, GDF5, TGFBR3, CHI3L1, TAC1, CD59, FGF18, AKAP12, LMO2, BNIP3, RCAN2

Column: 204_2015_1658_MOESM2_ESM.xlsx-Suppl_Table_2_-_Sheet_4-Unnamed_28
Caption: Supplementary material 2 (XLSX 6239 kb)
Genes (62): CD55, MEDAG, CRHBP, AHRR, GCH1, PECAM1, GRIA1, HMGA1, ANPEP, AGT, IGFBP3, CTH, DDIT4, GDF5, CEACAM1, VDR, CD24, SLC41A2, VEGFA, LIF, NUPR1, ANG, TENM4, TAC1, IRAK2, PTPRO, GEM, RCAN2, F13A1, MT2A, PLA2G4A, CBS, VEGFC, ASNS, ALDH1L2, TIPARP, GPT2, STC2, HTR2B, IFITM1, GREM1, GAL, LGALS3, CHI3L1, CEBPG, GAP43, BNIP3, IL11, NTN4, HTATIP2, DDIT3, SLC16A3, ADRB2, FGF18, CEBPB, CD44, FOSL1, COLEC12, GAS7, EREG, ADAM12, WFDC1

Column: 204_2015_1658_MOESM2_ESM.xlsx-Suppl_Table_2_-_Sheet_4-Unnamed_29
Caption: Supplementary material 2 (XLSX 6239 kb)
Genes (60): GAS7, ABCG1, ADAM12, DDIT3, GAP43, CADM1, PCDH8, NUPR1, CXCL8, CD55, EREG, STMN2, AQP3, HTR2B, ANXA3, GREM1, FOSL1, PTGS1, LMO2, IRAK2, IL11, CPT1A, CD24, PTHLH, MT1H, TAC1, SLC16A7, CEBPB, CXCL2, PTPRO, SLC7A11, CHI3L1, RPS6KA2, PSPH, SLC7A3, LIF, ARL4C, VEGFA, ADRB2, KLF4, ANPEP, CTH, LY96, DSG2, IGFBP3, TENM4, VLDLR, VEGFC, CEBPG, GCH1, CLDN1, GDF5, TIPARP, ANGPTL4, ALDH1L2, COLEC12, CD44, IL20RB, STC2, SLC16A3

Column: 204_2015_1658_MOESM2_ESM.xlsx-Suppl_Table_2_-_Sheet_4-Unnamed_30
Caption: Supplementary material 2 (XLSX 6239 kb)
Genes (54): LMO2, TAP1, GAP43, FGF18, GAS7, LY96, VEGFC, NUPR1, SP100, KLF4, TENM4, HTATIP2, VDR, AKAP12, CXCL8, ANGPTL4, RRAGD, ADGRG1, ADAM12, WFDC1, STMN2, PSPH, CBS, GREM1, CXCL6, TNFSF15, EIF5A2, CPT1A, TFAP2C, SCG5, FOSL1, CD24, CHI3L1, TAC1, ABCG1, CEACAM1, CLIC5, SLC7A11, CEBPB, ARL4C, AQP3, L1CAM, MMP1, PECAM1, DOCK2, IL11, ASNS, CD59, CYP1A1, ADRB2, THBS2, VEGFA, SLC7A1, DDIT3

Column: 204_2015_1658_MOESM2_ESM.xlsx-Suppl_Table_2_-_Sheet_4-Unnamed_31
Caption: Supplementary material 2 (XLSX 6239 kb)
Genes (48): SP100, IRAK2, STEAP4, CD44, CA12, STC2, GDF5, PECAM1, IGFBP3, IFITM1, CD24, VEGFA, SSH1, FOSL1, VEGFC, SECTM1, STC1, EREG, ANGPTL4, RPS6KA2, TAC1, THBS2, CLIC5, CBS, EIF5A2, SCG5, DSG2, FGF18, HS3ST1, STMN2, ABCG1, DDIT4, CDH13, SPOCK1, CLMN, NPTX1, TIPARP, ARL4C, ANXA3, DCLK1, KLF4, PAPPA2, PTGS1, VDR, TAP1, NUPR1, L1CAM, GAP43

Column: 204_2015_1658_MOESM2_ESM.xlsx-Suppl_Table_2_-_Sheet_4-Unnamed_32
Caption: Supplementary material 2 (XLSX 6239 kb)
Genes (49): TAP1, PLAUR, L1CAM, FOSL1, CDH13, PLA2G4A, ANG, ABCG1, CLDN1, ANXA3, ADAM12, IGFBP3, SLC1A1, AQP3, CRHBP, EREG, SPOCK1, KLF4, COL15A1, MT1E, STC1, MMP1, SLC1A5, RPS6KA2, TFPI2, CLDN11, VEGFA, CHI3L1, LY96, CYP1A1, GAP43, NPTX1, HTR2B, TGFBR3, DDIT4, CD24, CA12, ICAM1, CEBPB, ANGPTL4, MT2A, NUPR1, CADM1, F13A1, THBS2, IFITM1, PTHLH, GREM1, HTATIP2

Column: 204_2015_1658_MOESM2_ESM.xlsx-Suppl_Table_2_-_Sheet_4-Unnamed_33
Caption: Supplementary material 2 (XLSX 6239 kb)
Genes (45): DDIT3, F13A1, COLEC12, GEM, PSPH, IL11, GAP43, ABCG1, VEGFA, SRPX, EIF5A2, CD44, TENM4, ANXA3, RIMS3, CEACAM1, SLC38A1, CBS, CDH13, SPOCK1, IL20RB, CTH, STC1, GAL, FGF18, GREM1, GDF5, AGT, CADM1, HTR2B, CXCL2, CHI3L1, MT1F, NUPR1, PTPRO, CEBPB, CYP1B1, PTHLH, IRAK2, SSH1, STC2, EREG, CSTA, RCAN2, TGFBR3

Column: 204_2015_1658_MOESM2_ESM.xlsx-Suppl_Table_2_-_Sheet_4-Unnamed_34
Caption: Supplementary material 2 (XLSX 6239 kb)
Genes (44): CYP1B1, VEGFC, CD44, IFIT3, PTPRO, HTR2B, ASNS, GEM, TGFBR3, MT2A, COL5A3, STC2, GAL, SLC7A11, CHAC1, SAMHD1, AQP3, CBS, TAC1, KLF4, ICAM1, CD24, TAP2, ATF5, CHI3L1, CSTA, IL11, HS3ST1, RIMS3, L1CAM, ADRB2, VEGFA, CXCL2, TNFSF15, PTHLH, SLC12A8, COL15A1, NPTX1, SLC16A3, LPL, RPS6KA2, MT1X, DDIT3, GREM1

Column: 204_2015_1658_MOESM2_ESM.xlsx-Suppl_Table_2_-_Sheet_4-Unnamed_35
Caption: Supplementary material 2 (XLSX 6239 kb)
Genes (47): COL15A1, MEDAG, ICAM1, TENM4, FGF18, CLSTN2, CD44, SLC1A4, RCAN2, STC1, LIF, CEBPG, LY96, CHI3L1, CEBPB, SRPX, SECTM1, TGFBR3, L1CAM, PTPRO, VEGFC, RPS6KA2, ANG, AGT, CADM1, ASNS, CXCL8, GDF5, SLC38A1, CYP1A1, WFDC1, HTATIP2, ADAMTS8, HTR2B, TNFSF15, IFIT2, RGL1, IFITM1, DDIT3, PCDH8, ATF5, SLC17A5, CD24, KLF4, CDH13, IGFBP3, LPL

Column: 204_2015_1658_MOESM2_ESM.xlsx-Suppl_Table_2_-_Sheet_4-Unnamed_36
Caption: Supplementary material 2 (XLSX 6239 kb)
Genes (49): TAP2, COLEC12, CTH, GREM1, DOCK2, PTGS1, LIF, CBS, RCAN2, KLF4, RIMS3, LMO2, GAL, FGF18, VLDLR, PLA2G4A, SLC16A3, GDF5, VEGFA, STEAP4, CD24, LPL, HTATIP2, IL20RB, CPT1A, ANGPTL4, HTR2B, DSG2, AGT, CH25H, IGFBP3, NPTX1, RRAGD, TIPARP, NUPR1, TGFBR3, ANG, ASNS, L1CAM, RPS6KA2, DCLK1, DDIT3, SP100, CEACAM1, STC1, TENM4, LGALS3, AQP3, IFITM1

Column: 204_2015_1658_MOESM2_ESM.xlsx-Suppl_Table_2_-_Sheet_4-Unnamed_37
Caption: Supplementary material 2 (XLSX 6239 kb)
Genes (46): DDIT4, SLC22A15, CD24, LIF, CDH13, DSG2, ANGPTL4, RRAGD, SCG5, DOCK2, VEGFA, VLDLR, SLC16A3, KLF4, CLIC5, ANXA3, CEBPG, TGFBR3, PTGS1, ANG, EREG, GDF15, GREM1, CXCL8, FGF18, VEGFC, IL11, ATF5, PTHLH, CHI3L1, TFAP2C, GAL, CBS, ADRB2, ASS1, STC1, CADM1, LPL, CHAC1, VDR, PECAM1, TAP2, NPTX1, ITGA11, CD59, PLAUR

Column: 204_2015_1658_MOESM2_ESM.xlsx-Suppl_Table_2_-_Sheet_4-Unnamed_38
Caption: Supplementary material 2 (XLSX 6239 kb)
Genes (47): ADAM12, CDH13, IFIT2, CEBPG, DDIT3, GCH1, KLF4, CPT1A, GREM1, GDF15, LIF, VEGFC, ASNS, CLDN11, TFAP2C, SLC7A3, SLC1A1, DNER, CADM1, FGF18, TNFSF15, SSH1, SRPX, NPTX1, SP100, CLIC5, FOSL1, TENM4, IFIT3, ANG, PLAUR, RGL1, CBS, TGFBR3, AKAP12, PENK, SLC7A11, HTR2B, CA12, CXCL8, PSPH, BDKRB2, PTPRO, DCLK1, VEGFA, STEAP4, PLA2G4A

Column: 204_2015_1658_MOESM2_ESM.xlsx-Suppl_Table_2_-_Sheet_4-Unnamed_39
Caption: Supplementary material 2 (XLSX 6239 kb)
Genes (45): CYP1A1, SRPX, SCG5, STMN2, DCLK1, ANXA3, VLDLR, LIF, CH25H, PENK, DDIT4, CDH13, CHI3L1, IFITM1, SP100, PLA2G4A, NTN4, TGFBR3, CD59, PTPRO, GAP43, CLDN11, MT1X, S100P, SECTM1, ASNS, FERMT1, EREG, RPS6KA2, IRAK2, CEBPB, WFDC1, IGFBP3, CRHBP, BDKRB2, CHAC1, SLC7A11, ANG, KLF4, PTHLH, SSH1, TFAP2C, LMO2, GCH1, CSTA

Column: 204_2015_1658_MOESM2_ESM.xlsx-Suppl_Table_2_-_Sheet_4-Unnamed_40
Caption: Supplementary material 2 (XLSX 6239 kb)
Genes (42): LIF, XPOT, IL20RB, ANPEP, CYP1A1, GAL, IFIT3, VDR, CSTA, BDKRB2, EREG, RORA, DDIT4, TNFSF15, DSG2, VEGFA, CEBPG, ASS1, RGL1, CXCL2, RGS20, RPS6KA2, ASNS, PTGS1, CRHBP, IRAK2, KLF4, NTN4, HTATIP2, ATF5, CD24, CLDN1, CTH, MMP1, LMO2, THBS2, CLMN, DOCK2, TGFBR3, GREM1, CD44, CHI3L1

Column: 204_2015_1658_MOESM2_ESM.xlsx-Suppl_Table_2_-_Sheet_4-Unnamed_41
Caption: Supplementary material 2 (XLSX 6239 kb)
Genes (40): DOCK2, HTATIP2, ASNS, ANG, ANPEP, COL5A3, SECTM1, VEGFA, FOSL1, DDIT3, ABCG1, CRHBP, EIF5A2, VDR, GREM1, BDKRB2, EREG, KLF4, GCH1, PTPRO, CD24, PTGS1, PLA2G4A, IFIT2, ADRB2, ATF5, PTHLH, PECAM1, F13A1, VLDLR, CD59, COLEC12, ANGPTL4, VEGFC, SLC7A1, DSG2, LIF, ADAM12, TFAP2C, DCLK1

Column: 204_2015_1658_MOESM2_ESM.xlsx-Suppl_Table_2_-_Sheet_4-Unnamed_42
Caption: Supplementary material 2 (XLSX 6239 kb)
Genes (44): DCLK1, CYP1A1, VEGFA, IFITM1, CADM1, LMO2, GDF5, RORA, BDKRB2, STC2, TFAP2C, CHI3L1, ANG, ADAM12, L1CAM, TENM4, CXCL6, CYTL1, SLC38A1, KLF4, STMN2, PTPRO, LIF, ANGPTL4, SORL1, AQP3, CEACAM1, RGL1, ADRB2, FOSL1, MT2A, IL20RB, CTH, AHRR, CRHBP, PTHLH, IFIT3, VEGFC, GAP43, GREM1, ASNS, SLC6A15, HMGA1, IGFBP3

Column: 204_2015_1658_MOESM2_ESM.xlsx-Suppl_Table_2_-_Sheet_4-Unnamed_43
Caption: Supplementary material 2 (XLSX 6239 kb)
Genes (41): RORA, STMN2, COL15A1, RETREG1, IRAK2, CEBPB, IFITM1, ADRB2, CD59, CXCL6, KLF4, MMP1, IFIT2, VEGFC, ANG, VLDLR, NPTX1, CYP1A1, GREM1, EREG, CRHBP, GDF5, TAC1, NUPR1, STC1, LIF, THBS2, VDR, CXCL2, RGS20, CTH, SLC1A1, GAP43, TIPARP, RAB29, DCLK1, HTR2B, IGFBP3, VEGFA, KIF21A, PTPRO

Column: 204_2015_1658_MOESM2_ESM.xlsx-Suppl_Table_2_-_Sheet_4-Unnamed_44
Caption: Supplementary material 2 (XLSX 6239 kb)
Genes (37): CHAC1, GPR68, NTN4, DNER, CEBPB, NPTX1, MMP1, SORL1, EIF5A2, IL11, CBS, BDKRB2, TAC1, S100P, RGS20, CYP1A1, ADRB2, LIF, CD59, PTPRO, F13A1, HTR2B, CD44, THBS2, CHI3L1, GAL, VEGFA, IFIT3, EREG, TFAP2C, VEGFC, MT1H, RCAN2, KLF4, CDH13, IL20RB, LY96

Column: 204_2015_1658_MOESM2_ESM.xlsx-Suppl_Table_2_-_Sheet_4-Unnamed_45
Caption: Supplementary material 2 (XLSX 6239 kb)
Genes (41): BDKRB2, TAC1, EIF5A2, DNER, CD59, IL11, FERMT1, ABCG1, RPS6KA2, MT2A, TENM4, FOSL1, IRAK2, VEGFC, F13A1, PLA2G4A, CBS, SLC6A15, NTN4, IFIT3, CRHBP, CDH13, EREG, DCLK1, MT1H, CD44, GDF5, RIMS3, CLDN11, STC2, PLAUR, PTHLH, HTR2B, DIRAS2, FGF18, LPL, GREM1, ADGRG1, HMGA1, TFAP2C, SLC38A1

Column: 204_2015_1658_MOESM2_ESM.xlsx-Suppl_Table_2_-_Sheet_4-Unnamed_46
Caption: Supplementary material 2 (XLSX 6239 kb)
Genes (39): CPT1A, UTS2B, TGFBR3, CEBPB, STC2, TNFSF15, HTR2B, IGFBP3, TAC1, ABCG1, HMGA1, EREG, GPR68, PTPRO, COL15A1, NPAS2, FGF18, GREM1, WFDC1, ADAMTS8, DNER, MT2A, SLC7A11, GAP43, SLC16A7, IL11, BDKRB2, DCLK1, AQP3, CRHBP, L1CAM, RORA, GDF5, PTHLH, IFITM1, TENM4, VEGFA, CYP1A1, LY96

Column: 204_2015_1658_MOESM2_ESM.xlsx-Suppl_Table_2_-_Sheet_4-Unnamed_47
Caption: Supplementary material 2 (XLSX 6239 kb)
Genes (35): L1CAM, AQP3, IFIT3, MT2A, CYP1A1, GREM1, CRHBP, CD24, SQOR, CBS, GEM, PTHLH, BDKRB2, HTR2B, RORA, VEGFA, CLIC5, CTH, FERMT1, IL11, SCG5, MT1E, RCAN2, RAB29, STC1, COL15A1, CSTA, EREG, TAP2, GDF5, TIPARP, PLAUR, CLMN, RRAGD, SLC7A11

Column: 204_2015_1658_MOESM2_ESM.xlsx-Suppl_Table_2_-_Sheet_4-Unnamed_48
Caption: Supplementary material 2 (XLSX 6239 kb)
Genes (29): CD24, MMP1, EREG, STC1, RAB29, SLC37A1, LPL, PLAUR, GREM1, HTR2B, RORA, IL11, MT1F, CEBPB, SRPX, RCAN2, NPTX1, SSH1, FGF18, IRAK2, KLF4, PTPRO, CEBPG, ADRB2, CRHBP, RPS6KA2, ATF5, LGALS3, HMGA1

Column: 204_2015_1658_MOESM2_ESM.xlsx-Suppl_Table_2_-_Sheet_4-Unnamed_49
Caption: Supplementary material 2 (XLSX 6239 kb)
Genes (34): ANG, IL11, VEGFA, SLC1A5, SORL1, NPTX1, CDH13, FGF18, LGALS3, SLC17A5, CBS, PCDH8, SSH1, ASNS, GDF5, GCH1, CADM1, ADRB2, LPL, PENK, KLF4, IL20RB, PECAM1, CD24, TIPARP, DOCK2, GREM1, CXCL6, SLC16A7, CD44, CPT1A, CEBPB, AK5, CTH

Column: 204_2015_1658_MOESM2_ESM.xlsx-Suppl_Table_2_-_Sheet_4-Unnamed_50
Caption: Supplementary material 2 (XLSX 6239 kb)
Genes (33): TIPARP, GDF5, PTPRO, ADRB2, AKAP12, CBS, LMO2, SAMHD1, SCG5, CDH13, LIF, CPT1A, TAC1, CD59, TENM4, SLC7A11, COLEC12, ANG, TNFSF15, PECAM1, FGF18, HTR2B, TGFBR3, CYTL1, NUPR1, MT1X, SECTM1, TFPI2, KLF4, IFITM1, CADM1, RPS6KA2, NTN4

Column: 204_2015_1658_MOESM2_ESM.xlsx-Suppl_Table_2_-_Sheet_4-Unnamed_51
Caption: Supplementary material 2 (XLSX 6239 kb)
Genes (32): ADGRG1, HTATIP2, DDIT3, IFITM1, IRAK2, CXCL6, CBS, SCG5, RGS17, CEBPG, TGFBR3, CLIC5, ANGPTL4, CSTA, LIF, HTR2B, ABCG1, NUPR1, AKAP12, CD24, RRAGD, LY96, VDR, NTN4, MT1X, IL11, IFIT3, CADM1, SLC7A11, RPS6KA2, DCLK1, GAL

Column: 204_2015_1658_MOESM2_ESM.xlsx-Suppl_Table_2_-_Sheet_4-Unnamed_52
Caption: Supplementary material 2 (XLSX 6239 kb)
Genes (35): MEDAG, TENM4, GDF5, CEBPB, GREM1, VEGFC, TFAP2C, IL11, VLDLR, BDKRB2, PSAT1, MT1H, NUPR1, CA12, GCH1, CD24, GAL, L1CAM, CLIC5, IFITM1, CSTA, EIF5A2, SLC1A5, FOSL1, GDF15, ANGPTL4, FGF18, HTATIP2, DDIT3, CADM1, ATF5, SLC7A3, TAC1, CMKLR2, ANXA3

Column: 204_2015_1658_MOESM2_ESM.xlsx-Suppl_Table_2_-_Sheet_4-Unnamed_53
Caption: Supplementary material 2 (XLSX 6239 kb)
Genes (30): HTR2B, PCDH8, DCLK1, NPAS2, CLIC5, ATF5, CHAC1, VEGFC, CRHBP, TIPARP, GAP43, DDIT3, SLC7A11, ASNS, CEBPG, ANGPTL4, LY96, STC1, SSH1, TAC1, VLDLR, ADAMTS8, CHI3L1, PLA2G4A, LMO2, DSG2, AQP3, PECAM1, NUPR1, GREM1

Column: 204_2015_1658_MOESM2_ESM.xlsx-Suppl_Table_2_-_Sheet_4-Unnamed_54
Caption: Supplementary material 2 (XLSX 6239 kb)
Genes (29): KLF4, GAL, COLEC12, GCH1, ASNS, CBS, GREM1, GDF5, ANXA3, CYP1A1, CADM1, LY96, IL11, PTGS1, GEM, VEGFC, VDR, EIF5A2, FERMT1, WFDC1, HTATIP2, CEACAM1, IGFBP3, ADRB2, DDIT3, CD24, CDH13, FGF18, RGS17

Column: 204_2015_1658_MOESM2_ESM.xlsx-Suppl_Table_2_-_Sheet_4-Unnamed_55
Caption: Supplementary material 2 (XLSX 6239 kb)
Genes (31): EREG, LMO2, TGFBR3, MMP1, PTGS1, SQOR, NUPR1, IGFBP3, HTR2B, IFIT2, SLC6A15, DDIT3, CHI3L1, LGALS3, TNFSF15, SSH1, RGL1, ANG, COLEC12, S100P, SLC7A11, CHAC1, VLDLR, RPS6KA2, AQP3, GDF5, ANXA3, PCDH8, PTHLH, SLC1A4, GPT2

Column: 204_2015_1658_MOESM2_ESM.xlsx-Suppl_Table_2_-_Sheet_4-Unnamed_56
Caption: Supplementary material 2 (XLSX 6239 kb)
Genes (29): FGF18, IGFBP3, GRIA1, TNFSF15, IL11, RRAGD, PTHLH, KLF4, TAC1, PECAM1, VDR, CXCL2, HMGA1, CD44, VEGFA, RAB29, CD24, AKAP12, SSH1, ANG, CHI3L1, ANXA3, FOSL1, IFIT3, DOCK2, RGS17, TAP2, LIF, HTR2B

Column: 204_2015_1658_MOESM2_ESM.xlsx-Suppl_Table_2_-_Sheet_4-Unnamed_57
Caption: Supplementary material 2 (XLSX 6239 kb)
Genes (30): GREM2, AK5, PLAUR, VLDLR, ADRB2, RRAGD, S100P, LGALS3, KLF4, RORA, GDF15, RGS20, LIF, ALDH1L2, CADM1, TENM4, HTR2B, TFAP2C, IL11, PTHLH, CHI3L1, VEGFC, PCDH8, GAP43, NTN4, IRAK2, IFIT2, HTATIP2, SRPX, CD24

Column: 204_2015_1658_MOESM2_ESM.xlsx-Suppl_Table_2_-_Sheet_4-Unnamed_58
Caption: Supplementary material 2 (XLSX 6239 kb)
Genes (28): GEM, GDF5, SLC1A4, FGF18, NUPR1, CLIC5, VEGFA, IL11, ASNS, TFAP2C, SAMHD1, PTHLH, PECAM1, DCLK1, PLA2G4A, RORA, NTN4, FOSL1, ANGPTL4, HTATIP2, VEGFC, SSH1, VLDLR, IL20RB, GDF15, CYTL1, KLF4, PTPRO

Column: 204_2015_1658_MOESM2_ESM.xlsx-Suppl_Table_2_-_Sheet_4-Unnamed_59
Caption: Supplementary material 2 (XLSX 6239 kb)
Genes (30): ANXA3, GRIA1, EIF5A2, MT2A, ANGPTL4, CADM1, MMP1, ABCG1, CD59, VEGFC, ITGA11, PTGS1, CEACAM1, GAP43, PLA2G4A, AQP3, RGS17, GREM1, SLC16A7, KLF4, PTPRO, HTR2B, CYP1A1, NUPR1, TFPI2, CD24, IGFBP3, VEGFA, DCLK1, MT1X

Column: 204_2015_1658_MOESM2_ESM.xlsx-Suppl_Table_2_-_Sheet_4-Unnamed_60
Caption: Supplementary material 2 (XLSX 6239 kb)
Genes (29): CD24, CYP1A1, CHI3L1, IL20RB, TIPARP, SLC7A11, DDIT3, RGS20, PSAT1, CEBPB, VLDLR, GEM, NUPR1, IL11, EREG, L1CAM, IFIT3, VEGFA, PTPRO, ANXA3, CD44, ANG, COL5A3, IFIT2, IGFBP3, AKAP12, PECAM1, DNER, PLAUR

Column: 204_2015_1658_MOESM2_ESM.xlsx-Suppl_Table_2_-_Sheet_4-Unnamed_61
Caption: Supplementary material 2 (XLSX 6239 kb)
Genes (27): CBS, PSPH, CHI3L1, IL20RB, ANXA3, STC1, IFIT3, VEGFA, BDKRB2, MMP1, PECAM1, IFIT2, EREG, TIPARP, CYTL1, NUPR1, PCDH8, DDIT3, AQP3, PLAUR, IRAK2, PTPRO, ANGPTL4, CEBPB, CD24, HTATIP2, VEGFC

Column: 204_2015_1658_MOESM2_ESM.xlsx-Suppl_Table_2_-_Sheet_4-Unnamed_62
Caption: Supplementary material 2 (XLSX 6239 kb)
Genes (25): RPS6KA2, DDIT3, XPOT, TIPARP, MT2A, PTHLH, SLC1A5, NUPR1, FGF18, CD44, CD59, KLF4, AQP3, BDKRB2, ABCG1, CDH13, CHI3L1, IGFBP3, PTPRO, LIF, AKAP12, PLA2G4A, CEACAM1, CRHBP, IRAK2

Column: 204_2015_1658_MOESM2_ESM.xlsx-Suppl_Table_2_-_Sheet_4-Unnamed_63
Caption: Supplementary material 2 (XLSX 6239 kb)
Genes (25): DCLK1, RIMS3, SLC7A11, CRHBP, DOCK2, MT2A, RPS6KA2, SLC7A1, CD59, RORA, VLDLR, ADRB2, HTATIP2, DDIT3, CHI3L1, L1CAM, IRAK2, CXCL2, AQP3, ITGA11, GPT2, PECAM1, CEBPB, RGL1, TENM4

Column: 204_2015_1658_MOESM2_ESM.xlsx-Suppl_Table_2_-_Sheet_4-Unnamed_64
Caption: Supplementary material 2 (XLSX 6239 kb)
Genes (25): TENM4, NCEH1, VEGFA, ADRB2, VEGFC, GPR68, SORL1, CBS, ABCG1, DOCK2, CEBPB, CADM1, TGFBR3, CD24, CYP1A1, TAC1, CHI3L1, NTN4, HTATIP2, PTHLH, SLC1A4, GAL, CEACAM1, STC1, KCTD16

Column: 204_2015_1658_MOESM2_ESM.xlsx-Suppl_Table_2_-_Sheet_4-Unnamed_65
Caption: Supplementary material 2 (XLSX 6239 kb)
Genes (27): XPOT, RGL1, DNER, IGFBP3, EREG, CEBPB, CLIC5, RORA, NPTX1, PLA2G4A, PLAUR, TAP2, TENM4, DOCK2, RPS6KA2, CEACAM1, GDF5, DSG2, ANXA3, VLDLR, GRIA1, TAC1, CBS, LGALS3, L1CAM, AKAP12, IFIT3

Column: 204_2015_1658_MOESM2_ESM.xlsx-Suppl_Table_2_-_Sheet_4-Unnamed_66
Caption: Supplementary material 2 (XLSX 6239 kb)
Genes (23): VEGFA, RGL1, VEGFC, ALDH1L2, HTR2B, IFITM1, STC1, CLIC5, BDKRB2, GDF5, PTPRO, AQP3, VLDLR, SRPX, SLC1A4, CHI3L1, IRAK2, SLC7A1, PECAM1, PAPPA2, CDH13, SLC38A1, RPS6KA2

Column: 204_2015_1658_MOESM2_ESM.xlsx-Suppl_Table_2_-_Sheet_4-Unnamed_67
Caption: Supplementary material 2 (XLSX 6239 kb)
Genes (23): CADM1, CSTA, PLAUR, PTHLH, KCTD16, PAPPA2, NPTX1, GAL, HTATIP2, IFITM1, CRHBP, VEGFC, IGFBP3, IL11, DOCK2, PTPRO, GRIA1, SSH1, ADGRG1, SLC1A1, SORL1, RIMS3, HTR2B

Column: 204_2015_1658_MOESM2_ESM.xlsx-Suppl_Table_2_-_Sheet_4-Unnamed_68
Caption: Supplementary material 2 (XLSX 6239 kb)
Genes (21): GAL, RORA, PCDH8, DOCK2, ANGPTL4, EIF5A2, IGFBP3, TGFBR3, MT2A, MT1E, NUPR1, CDH13, HMGA1, IFITM1, ADGRG1, CEACAM1, TENM4, VLDLR, IL11, ATF5, GREM1

Column: 204_2015_1658_MOESM2_ESM.xlsx-Suppl_Table_2_-_Sheet_4-Unnamed_69
Caption: Supplementary material 2 (XLSX 6239 kb)
Genes (21): ASNS, RGS20, SLC38A1, FGF18, GAL, CEBPB, PCDH8, TIPARP, MT1F, TAP2, CHAC1, ANXA3, VEGFC, PTHLH, CLIC5, VEGFA, RIMS3, STEAP4, CTH, SLC1A4, GREM1

Column: 204_2015_1658_MOESM2_ESM.xlsx-Suppl_Table_2_-_Sheet_4-Unnamed_70
Caption: Supplementary material 2 (XLSX 6239 kb)
Genes (21): TGFBR3, CYTL1, CBS, SRPX, CLDN11, SLC7A11, TIPARP, RORA, PTHLH, CHAC1, DDIT3, FGF18, IGFBP3, PTGS1, SLC1A1, PTPRO, MT1E, GREM1, ADRB2, NPAS2, GRIA1

Column: 204_2015_1658_MOESM2_ESM.xlsx-Suppl_Table_2_-_Sheet_4-Unnamed_71
Caption: Supplementary material 2 (XLSX 6239 kb)
Genes (23): CBS, CYTL1, ANG, CHI3L1, SLC37A1, VLDLR, CSTA, TAP2, PTHLH, ADGRG1, MT1F, RGS20, RORA, SLC7A11, SECTM1, GAL, SNTB1, VEGFA, IL20RB, CLMN, CXCL6, RPS6KA2, CHAC1

Column: 204_2015_1658_MOESM2_ESM.xlsx-Suppl_Table_2_-_Sheet_4-Unnamed_72
Caption: Supplementary material 2 (XLSX 6239 kb)
Genes (23): SSH1, GREM1, DOCK2, SLC12A8, RORA, RPS6KA2, SLC38A1, VEGFA, CLMN, CEBPB, SNTB1, HTATIP2, SRPX, CD59, IFITM1, WFDC1, MT1H, LIF, PTPRO, CD24, VEGFC, PLA2G4A, ATF5

Column: 204_2015_1658_MOESM2_ESM.xlsx-Suppl_Table_2_-_Sheet_4-Unnamed_73
Caption: Supplementary material 2 (XLSX 6239 kb)
Genes (24): ASNS, EIF5A2, LGALS3, CHAC1, CEACAM1, DOCK2, TFAP2C, GAL, CSTA, TAC1, COLEC12, ADGRG1, TIPARP, KLF4, PTPRO, RGS17, PENK, PTHLH, VEGFA, TENM4, SSH1, CD24, IGFBP3, GREM1

Column: 204_2015_1658_MOESM2_ESM.xlsx-Suppl_Table_2_-_Sheet_4-Unnamed_74
Caption: Supplementary material 2 (XLSX 6239 kb)
Genes (25): NTN4, LGALS3, ADGRG1, KLF4, LY96, PTHLH, PECAM1, GREM1, IFITM1, VLDLR, WFDC1, RORA, DCLK1, SECTM1, CLMN, SLC17A5, PTGS1, RAB29, PLAUR, PLA2G4A, ATF5, CBS, UTS2B, CEBPB, TENM4

Column: 204_2015_1658_MOESM2_ESM.xlsx-Suppl_Table_2_-_Sheet_4-Unnamed_75
Caption: Supplementary material 2 (XLSX 6239 kb)
Genes (24): CYP1A1, PTPRO, RPS6KA2, PECAM1, ANGPTL4, SLC37A1, PENK, CLIC5, TIPARP, VEGFC, ANG, GDF5, COLEC12, CADM1, AQP3, RORA, KLF4, CYTL1, CEBPB, VEGFA, GAL, NTN4, ASNS, TNFSF15

Column: 204_2015_1658_MOESM2_ESM.xlsx-Suppl_Table_2_-_Sheet_4-Unnamed_76
Caption: Supplementary material 2 (XLSX 6239 kb)
Genes (22): SLC12A8, TIPARP, VEGFA, ANGPTL4, GREM1, NUPR1, SLC41A2, PTGS1, CADM1, DOCK2, PLAUR, IGFBP3, EREG, STEAP4, RRAGD, HTR2B, COLEC12, CBS, IFITM1, LIF, CHAC1, ADGRG1

Column: 204_2015_1658_MOESM2_ESM.xlsx-Suppl_Table_2_-_Sheet_4-Unnamed_77
Caption: Supplementary material 2 (XLSX 6239 kb)
Genes (20): PTPRO, DNER, BDKRB2, TENM4, COLEC12, TFAP2C, STEAP4, GDF15, TNFSF15, RPS6KA2, CBS, IL20RB, MT2A, PLAUR, IL11, ANG, GAL, TFPI2, NUPR1, CYTL1

Column: 204_2015_1658_MOESM2_ESM.xlsx-Suppl_Table_2_-_Sheet_4-Unnamed_78
Caption: Supplementary material 2 (XLSX 6239 kb)
Genes (24): CRHBP, CLMN, PTPRO, ADGRG1, XPOT, DNER, HSPB8, CYGB, DOCK2, FGF18, RPS6KA2, TIPARP, RRAGD, SSH1, CLIC5, DCLK1, TFPI2, CD59, MEDAG, PTHLH, ANXA3, CMKLR2, SLC17A5, LIF

Column: 204_2015_1658_MOESM2_ESM.xlsx-Suppl_Table_2_-_Sheet_4-Unnamed_79
Caption: Supplementary material 2 (XLSX 6239 kb)
Genes (22): MT2A, AKAP12, TENM4, CYP1A1, DDIT3, NPAS2, ANXA3, DOCK2, AQP3, GREM1, SSH1, TFAP2C, RORA, SLC7A11, AHRR, SLC7A1, HMGA1, CBS, MEDAG, TNFSF15, ADGRG1, KLF4

Column: 204_2015_1658_MOESM2_ESM.xlsx-Suppl_Table_2_-_Sheet_4-Unnamed_80
Caption: Supplementary material 2 (XLSX 6239 kb)
Genes (22): CTH, MT1X, VEGFA, MT2A, CHI3L1, KLF4, SLC41A2, EREG, DDIT3, TIPARP, ANGPTL4, SLC22A15, NTN4, AQP3, TENM4, CLIC5, DCLK1, GAL, RPS6KA2, SORL1, IFIT3, RAB29

Column: 204_2015_1658_MOESM2_ESM.xlsx-Suppl_Table_2_-_Sheet_4-Unnamed_81
Caption: Supplementary material 2 (XLSX 6239 kb)
Genes (20): CEBPB, BDKRB2, IFIT2, NPAS2, CHAC1, CLIC5, DTX3L, ITGA11, SLC7A3, LAMP3, STEAP4, PTPRO, GREM1, CD24, HTATIP2, CBS, CHI3L1, ADAMTS8, ADRB2, DOCK2

Column: 204_2015_1658_MOESM2_ESM.xlsx-Suppl_Table_2_-_Sheet_4-Unnamed_82
Caption: Supplementary material 2 (XLSX 6239 kb)
Genes (21): CYP1A1, CLIC5, LGALS3, CRHBP, DNER, RPS6KA2, MEDAG, COL5A3, SECTM1, NPAS2, CYGB, TIPARP, CEACAM1, IFIT3, NTN4, TENM4, ADGRG1, AQP3, AK5, CXCL6, HTATIP2

Column: 204_2015_1658_MOESM2_ESM.xlsx-Suppl_Table_2_-_Sheet_4-Unnamed_83
Caption: Supplementary material 2 (XLSX 6239 kb)
Genes (18): CBS, SLC1A1, IFIT2, DIRAS2, AKAP12, CEBPB, SLC1A4, CHAC1, GAL, EREG, ANGPTL4, CEACAM1, HMGA1, IRAK2, CYGB, DOCK2, MT1H, PECAM1

Column: 204_2015_1658_MOESM2_ESM.xlsx-Suppl_Table_2_-_Sheet_4-Unnamed_84
Caption: Supplementary material 2 (XLSX 6239 kb)
Genes (17): AKAP12, IFITM1, DNER, CTH, GRIA1, CYTL1, RPS6KA2, GREM1, TIPARP, SECTM1, AQP3, IL20RB, TAC1, TENM4, CADM1, SLC1A4, BDKRB2

Column: 204_2015_1658_MOESM2_ESM.xlsx-Suppl_Table_2_-_Sheet_4-Unnamed_85
Caption: Supplementary material 2 (XLSX 6239 kb)
Genes (17): VLDLR, GRIA1, CRHBP, CD59, GAL, NUPR1, RGS17, AQP3, ADRB2, CBS, PENK, LY96, COL5A3, SLC1A1, SLC22A15, DOCK2, CLMN

Column: 204_2015_1658_MOESM2_ESM.xlsx-Suppl_Table_2_-_Sheet_4-Unnamed_86
Caption: Supplementary material 2 (XLSX 6239 kb)
Genes (17): TFPI2, IFITM1, DSG2, RPS6KA2, VLDLR, GDF5, VEGFC, TENM4, SSH1, SLC7A3, SECTM1, GPR68, HMGA1, CXCL6, GREM2, CHAC1, AHRR

Column: 204_2015_1658_MOESM2_ESM.xlsx-Suppl_Table_2_-_Sheet_4-Unnamed_87
Caption: Supplementary material 2 (XLSX 6239 kb)
Genes (17): IFIT3, ANXA3, SLC38A1, SECTM1, VEGFC, CTH, SLC6A15, HTR2B, IGFBP3, IRAK2, COLEC12, GAL, EIF5A2, KLF4, PENK, CYTL1, DOCK2

Column: 204_2015_1658_MOESM2_ESM.xlsx-Suppl_Table_2_-_Sheet_4-Unnamed_88
Caption: Supplementary material 2 (XLSX 6239 kb)
Genes (18): PENK, ITGA11, EIF5A2, AQP3, PLA2G4A, TNFSF15, UTP25, DDIT3, IL11, IFITM1, ADRB2, IRAK2, TENM4, GREM1, MT1H, IGFBP3, CMKLR2, CLMN

Column: 204_2015_1658_MOESM2_ESM.xlsx-Suppl_Table_2_-_Sheet_4-Unnamed_89
Caption: Supplementary material 2 (XLSX 6239 kb)
Genes (15): CXCL6, DSG2, CLMN, FGF18, RAB29, PLA2G4A, TAC1, IFITM1, SSH1, GAL, NTN4, CLIC5, RRAGD, AQP3, CHI3L1

Column: 204_2015_1658_MOESM2_ESM.xlsx-Suppl_Table_2_-_Sheet_4-Unnamed_90
Caption: Supplementary material 2 (XLSX 6239 kb)
Genes (14): SSH1, CEACAM1, PTHLH, SLC6A15, SLC37A1, PAPPA2, CMKLR2, KLF4, ANGPTL4, GAL, GDF15, SLC7A11, LY96, SLC38A1

Column: 204_2015_1658_MOESM2_ESM.xlsx-Suppl_Table_2_-_Sheet_4-Unnamed_91
Caption: Supplementary material 2 (XLSX 6239 kb)
Genes (14): GREM1, GDF5, RORA, DSG2, SLC12A8, KLF4, DNER, MT1H, MT1X, NPAS2, RGL1, CMKLR2, PTHLH, ITGA11

Column: 204_2015_1658_MOESM2_ESM.xlsx-Suppl_Table_2_-_Sheet_4-Unnamed_92
Caption: Supplementary material 2 (XLSX 6239 kb)
Genes (14): TAC1, NTN4, ITGA11, SLC38A1, MT1E, RAB29, VEGFA, SECTM1, CLDN11, RORA, CD24, HTR2B, COLEC12, CXCL2

Column: 204_2015_1658_MOESM2_ESM.xlsx-Suppl_Table_2_-_Sheet_4-Unnamed_93
Caption: Supplementary material 2 (XLSX 6239 kb)
Genes (14): PECAM1, GREM1, GRIA1, PLAUR, MT1F, SLC17A5, LY96, CHAC1, NTN4, AQP3, VEGFA, ANGPTL4, IFITM1, IL11

Column: 204_2015_1658_MOESM2_ESM.xlsx-Suppl_Table_2_-_Sheet_4-Unnamed_94
Caption: Supplementary material 2 (XLSX 6239 kb)
Genes (13): RAB29, ANGPTL4, CADM1, VLDLR, GDF5, PTPRO, AK5, DNER, GAL, TNFSF15, PCDH8, PLAUR, GREM1

Column: 204_2015_1658_MOESM2_ESM.xlsx-Suppl_Table_2_-_Sheet_4-Unnamed_95
Caption: Supplementary material 2 (XLSX 6239 kb)
Genes (13): ADGRG1, VEGFC, DNER, HTR2B, PTPRO, CHAC1, GREM1, FGF18, NUPR1, CLDN11, RAB29, RRAGD, DIRAS2

Column: 204_2015_1658_MOESM2_ESM.xlsx-Suppl_Table_2_-_Sheet_4-Unnamed_96
Caption: Supplementary material 2 (XLSX 6239 kb)
Genes (14): SLC16A7, COL5A3, IL11, AK5, ADGRG1, CLDN11, TFPI2, IFIT2, AQP3, CEBPB, KLF4, CYTL1, CHAC1, IGFBP3

Column: 204_2015_1658_MOESM2_ESM.xlsx-Suppl_Table_2_-_Sheet_4-Unnamed_97
Caption: Supplementary material 2 (XLSX 6239 kb)
Genes (13): CEBPB, DIRAS2, SLC7A11, SLC41A2, PCDH8, RHPN2, RGS20, RGS17, CHAC1, AQP3, ANXA3, TIPARP, AK5

Column: 204_2015_1658_MOESM2_ESM.xlsx-Suppl_Table_2_-_Sheet_4-Unnamed_98
Caption: Supplementary material 2 (XLSX 6239 kb)
Genes (11): GREM2, DDIT3, FGF18, CYTL1, AKAP12, STEAP4, MT1X, TIPARP, CBS, DIRAS2, PLA2G4A

Column: 204_2015_1658_MOESM2_ESM.xlsx-Suppl_Table_2_-_Sheet_4-Unnamed_99
Caption: Supplementary material 2 (XLSX 6239 kb)
Genes (11): DNER, CBS, RPS6KA2, CYTL1, CD24, CHI3L1, SLC16A7, RGS17, COLEC12, IL20RB, UTP25

Column: 204_2015_1658_MOESM2_ESM.xlsx-Suppl_Table_2_-_Sheet_4-Unnamed_100
Caption: Supplementary material 2 (XLSX 6239 kb)
Genes (12): SLC7A11, CLMN, RPS6KA2, HTATIP2, CYGB, GREM2, CD59, PTHLH, TNFSF15, RGS17, DOCK2, SLC1A5

Column: 204_2015_1658_MOESM2_ESM.xlsx-Suppl_Table_2_-_Sheet_4-Unnamed_101
Caption: Supplementary material 2 (XLSX 6239 kb)
Genes (12): TENM4, SSH1, MT1X, RORA, GREM2, RRAGD, COLEC12, DOCK2, GPR68, CEACAM1, LGALS3, AKAP12
